Paper: PMC10854364
Source: Rummagene, which extracts columns of genes from supplementary tables. Genes are given as human symbols even where the study used another organism, and not in the table's order.

Column: KRNB_21_2307732.nxml-Table_3-Changes_in_peptide_levels_of_epitranscriptomic_regulators
Genes (12): ALKBH5, CAPRIN1, ELAVL1, G3BP1, G3BP2, METTL5, RBMX, USP10, WTAP, YTHDF1, YTHDF2, YTHDF3
